Paper: PMC13691588
Source: Rummagene, which extracts columns of genes from supplementary tables. Genes are given as human symbols even where the study used another organism, and not in the table's order.

Column: DataSheet1.pdf-0-Participant
Genes (9): FAU, RPS21, RPS23, RPS24, RPS25, RPS26, RPS27, RPS28, RPS29
